Paper: PMC8895571
Gene lists read by software from the paper's tables and supplementary files (Rummagene). Names were converted to human gene symbols, whatever the organism studied; row order is not kept.

Column: 13023_2022_Article_2249.nxml--Disorder
Caption: and self-tolerance mechanisms within the immune system leading to autoinflammation, autoimmunity and lymphoproliferation (Table **1**)  Conditions characterized by immune dysregulationFOXP3ADARFASPRF1LYSTXLIL10STAT1AIRE
Genes (19): AIRE, AP3B1, AP3D1, CASP10, CASP8, CTLA4, FAS, IL2RA, LRBA, NFAT5, NFKB2, RAB27A, RIPK1, STAT3, STX11, STXBP2, TGFB1, UNC13D, XIAP

Column: 13023_2022_Article_2249.nxml--Gene
Genes (7): AIRE, AR, FOXP3, IL10, LYST, PRF1, STAT1
